Paper: PMC8686565 (part 2 of 2)
Source: Rummagene, which extracts columns of genes from supplementary tables. Genes are given as human symbols even where the study used another organism, and not in the table's order.

Column: 12964_2021_801_MOESM7_ESM.xlsx-DEG_WM3438_PLX_vs_DMSO_18_h-Unnamed_2
Genes (1803): AAMDC, AANAT, ABCA1, ABCB5, ABCC2, ABCC4, ABHD17A, ABHD17C, ABLIM1, ABLIM3, ACAA2, ACADVL, ACAP3, ACAT2, ACBD5, ACLY, ACO1, ACOX1, ACSF3, ACSL1, ACSL3, ACSL5, ACSS2, ADAM10, ADAM19, ADAM22, ADAM23, ADAM8, ADAMTS12, ADAMTS20, ADAMTSL4, ADAT1, ADCY7, ADD3, ADGRA3, ADHFE1, ADIPOR2, ADM2, AEN, AFG3L2, AGAP3, AGO2, AGT, AHCYL2, AIG1, AK2, AKAP12, AKAP17A, AKAP8L, AKR1C3, AKR1E2, ALCAM, ALDH1A3, ALDH1B1, ALG6, ALG8, ALOX5AP, ALPK1, ALPK2, AMMECR1, AMN1, AMOT, AMOTL1, AMOTL2, AMT, ANAPC13, ANKEF1, ANKIB1, ANKMY1, ANKRD11, ANKRD13A, ANKRD27, ANKRD28, ANKRD50, ANKZF1, ANO8, ANTXR1, ANXA1, ANXA11, ANXA2, ANXA4, ANXA6, AP1G2, AP1S1, AP1S3, AP2B1, AP5M1, APAF1, APC, APH1A, APH1B, APOBEC3D, APOBEC3F, APOBEC3G, APOE, APOLD1, APPBP2, ARAF, ARAP3, ARFGAP1, ARFGEF2, ARFGEF3, ARFRP1, ARHGAP11A, ARHGAP19, ARHGAP22, ARHGAP24, ARHGAP28, ARHGAP33, ARHGAP39, ARHGAP45, ARHGEF16, ARHGEF17, ARHGEF2, ARHGEF4, ARHGEF40, ARID5A, ARL13A, ARL3, ARL6IP1, ARLN, ARMH3, ARMH4, ARPIN, ARRDC2, ASAH1, ASB8, ASB9, ASNS, ASPA, ASRGL1, ASS1, ATAD3B, ATE1, ATF3, ATF4, ATG16L2, ATG4B, ATL3, ATMIN, ATP1A1, ATP2A2, ATP2C1, ATP5F1C, ATP5PB, ATP6V1B1, ATP6V1C2, ATP7A, ATXN1, ATXN2L, ATXN7L1, AURKA, AZGP1, B3GLCT, BACH2, BAD, BAIAP2, BANP, BBLN, BBS4, BCAR3, BCHE, BCL2L1, BCL2L11, BCL2L13, BCL3, BCL9L, BDKRB2, BDNF, BEGAIN, BEND6, BFAR, BHLHE22, BHLHE40, BICRA, BIN3, BKGD, BMF, BMI1, BMPR1A, BMPR2, BNIP3L, BOLA1, BORA, BRCA1, BRCC3, BRD9, BROX, BRSK1, BTBD10, BTBD19, BTBD3, BTD, BTG1, BTRC, BUB1, C11orf96, C12orf57, C14orf132, C17orf67, C19orf44, C19orf47, C19orf81, C1orf122, C1orf159, C20orf204, C21orf58, C21orf91, C2CD2, C3orf85, C5orf22, C6orf136, C6orf89, C8orf58, CA8, CABLES1, CACNA2D1, CADM1, CALR, CAMSAP2, CANX, CAP2, CAPN15, CAPN2, CAPN5, CAPN7, CAPZB, CARD19, CARS2, CASP3, CASS4, CAT, CATSPER2, CATSPERB, CBLB, CBS, CBX4, CC2D1A, CC2D1B, CCDC117, CCDC32, CCDC57, CCDC6, CCDC85B, CCDC88B, CCDC88C, CCHCR1, CCN1, CCNA2, CCNB1, CCNB3, CCNG1, CCNG2, CCNJL, CCNL2, CCNO, CCR1, CCSAP, CCSER2, CD276, CD44, CD58, CD82, CD96, CDC14B, CDC42, CDC42BPA, CDC42EP2, CDC42SE2, CDCA2, CDCA8, CDCP1, CDH1, CDH24, CDHR3, CDK10, CDK14, CDK15, CDK19, CDK5RAP2, CDK5RAP3, CDKN3, CDS2, CDT1, CEBPB, CEL, CENPI, CENPV, CEP104, CEP112, CEP15, CEP350, CEP85L, CETN2, CFAP184, CFAP20DC, CHAC1, CHAF1A, CHD3, CHGB, CHI3L1, CHKA, CHMP3, CHMP4B, CHP1, CHPT1, CHRNA10, CHST15, CHST2, CHST3, CHTF18, CIAO1, CIAPIN1, CILK1, CIRBP, CITED2, CKAP2, CKAP4, CKS1B, CLASP2, CLASRP, CLBA1, CLDN15, CLIC1, CLIP2, CLK2, CLMP, CLN5, CLSTN3, CLTCL1, CMIP, CNIH3, CNOT12, CNPY4, CNRIP1, CNST, CNTN1, COA6, COL13A1, COL27A1, COL4A2, COL5A3, CORO2A, CORO2B, CORO6, COX7A2, COXFA4, CPA4, CPE, CPQ, CPSF4, CREB3L2, CREB5, CREBL2, CREBRF, CRISPLD1, CRTC1, CRYBG1, CRYL1, CSAD, CSF2RA, CSNK1E, CSNK1G1, CSRNP1, CSRP1, CSTB, CTC1, CTNNAL1, CTNNB1, CTNNBL1, CTNND1, CTR9, CTSG, CTSL, CTSW, CTXN1, CUL4B, CXCL16, CXCL8, CXXC1, CXXC4, CXXC5, CYB5B, CYB5R1, CYBRD1, CYLD, CYP1B1, CYP2D7, CYP2U1, CYP39A1, CYP7B1, CYTH1, DACT1, DAZAP1, DAZAP2, DBN1, DCAF11, DCAF12, DCLK1, DCP2, DCPH1, DCTD, DCTN5, DDB1, DDIT4, DDX11, DDX39B, DDX60, DECR1, DECR2, DEGS1, DENND4B, DENND5B, DENND6A, DEPDC1, DEPDC1B, DEPTOR, DERA, DESI2, DGCR8, DHCR24, DHCR7, DHFR2, DHRS1, DHRS4L2, DHX8, DIPK1A, DIPK1C, DKK2, DLX4, DMAP1, DMPK, DMTN, DMWD, DMXL1, DNAH1, DNAH11, DNAH17, DNAJC3, DNER, DNTTIP1, DOCK3, DOCK7, DOK3, DOT1L, DPH6, DPH7, DPY19L1, DPYD, DPYSL2, DSC2, DSC3, DSE, DSP, DSTYK, DUSP1, DUSP12, DUSP16, DUSP3, DUSP4, DUSP5, DUSP6, DYNC1H1, DYNC1I1, DYNC1LI2, DYNLL1, DYNLL2, DZIP3, E2F1, ECE1, EDNRB, EEPD1, EFCAB13, EFCAB7, EFHD2, EGLN1, EGLN3, EGR3, EHBP1L1, EHD2, EHHADH, EI24, EIF4A3, EIF4EBP1, EIF4G2, ELAPOR2, ELAVL2, ELF4, ELOVL4, ELOVL5, ELOVL6, EME2, EML1, EMP2, ENC1, ENGASE, ENO2, ENO3, ENOX1, EPB41L1, EPB41L5, EPDR1, EPG5, EPM2A, EPN2, EPOR, EPS15, ERBB3, ERC1, ERCC1, ERG28, ERGIC1, ERN1, ESPN, ESYT3, ETS1, ETV5, EVI5, EXOC6B, EXT2, F12, FAABTP, FAAP100, FADS1, FADS2, FAM117B, FAM120A, FAM131A, FAM13B, FAM156B, FAM168A, FAM171B, FAM174A, FAM177A1, FAM193B, FAM222B, FAM227A, FAM229B, FAM241A, FAM43A, FASN, FAT4, FAXDC2, FBF1, FBN1, FBRSL1, FBXL13, FBXL14, FBXL2, FBXL4, FBXL7, FBXO7, FBXW9, FCER1G, FCHSD1, FCRLB, FDFT1, FDPS, FECH, FEM1B, FER, FERRY3, FGF13, FGFR1, FGFRL1, FGGY, FHL1, FHOD1, FIBCD1, FIGNL1, FKBP11, FKBP7, FKBP9, FLVCR2, FMNL2, FMNL3, FN1, FN3K, FOSL1, FOSL2, FOXN3, FOXO6, FPGT, FREM1, FRG2, FRMD6, FRMD8, FRYL, FSCN1, FSTL1, FTSJ1, FUCA1, FUT8, FZD6, G3BP1, GABBR1, GAK, GAL3ST4, GALNT1, GALNT11, GANC, GAREM1, GARNL3, GARS1, GAS2L1, GAS2L3, GATA2, GBE1, GBP1, GBX2, GCNT2, GDF15, GEM, GFPT2, GGA2, GGH, GHITM, GJA3, GLB1, GLCE, GLI4, GLRX, GLUL, GMFB, GNA13, GNAI1, GNL3L, GNPDA1, GOLGA2, GOLGA8A, GOSR2, GOT2, GPAM, GPANK1, GPAT4, GPATCH11, GPER1, GPR157, GPR19, GPR84, GPR85, GPRASP3, GPSM2, GPT2, GSK3B, GSR, GSTA4, GTF2E1, GTF2H5, GTPBP2, GTPBP3, GUCY1A2, GUCY1B1, GULP1, GXYLT2, GZF1, H2AZ1, H2AZ2, HACD1, HACD3, HADHA, HADHB, HAS2, HAUS5, HBS1L, HDAC1, HDAC7, HDIP1, HEG1, HERC1, HERC3, HEXD, HEY1, HGSNAT, HIBADH, HINT1, HIPK2, HK2, HLA-DQA1, HLA-F, HMCN1, HMGA1, HMGA2, HMGCR, HMGCS1, HOMEZ, HOXB3, HOXB9, HOXD3, HPCAL1, HPS5, HRH1, HS2ST1, HSD17B7, HSD3B7, HSDL1, HSP90AA1, HSPA12A, HSPE1, HTR7, HTRA1, HYCC1, HYI, IAH1, ICA1, ICAM1, ID2, IDH1, IDI1, IER2, IER3, IER5, IER5L, IFFO1, IFT52, IFT81, IFT88, IGFBP2, IGFBP3, IGHMBP2, IKZF2, IL10RB, IL11, IL15RA, IL17D, IL17RD, IL1R1, IL1RAPL1, IL27RA, IL4R, IL6ST, IL7R, ILRUN, IMP4, ING5, INHBA, INO80E, INPP4B, INPP5E, INSIG1, IQSEC2, IRF2BP2, IRX3, IRX6, ISG20, ITGA10, ITGA11, ITGA2, ITGA3, ITGA5, ITGA7, ITGA9, ITGAE, ITGAX, ITPRIP, JADE3, JAK1, JPH1, JRK, JUN, JUNB, JUND, KALRN, KANK1, KANSL1, KAT2A, KAZALD1, KBTBD7, KCNAB2, KCNAB3, KCNB1, KCNG1, KCNN4, KCNQ5, KCTD10, KCTD13, KDM1A, KDM3B, KDM6B, KIAA0040, KIDINS220, KIF13A, KIF14, KIF20A, KIF23, KIF26A, KIF3A, KIF3B, KIF4A, KIFAP3, KIRREL1, KIT, KLC1, KLF10, KLF11, KLHL17, KLHL24, KLHL26, KLHL7, KLK4, KLK6, KNL1, KNSTRN, KPNA2, KRI1, KRT10, KRT27, KRT79, LAMB3, LAMP2, LANCL1, LASP1, LASP1NB, LBR, LBX2, LDAH, LENG8, LEPR, LEPROT, LGI3, LGR4, LIAT1, LIF, LIME1, LIMK1, LMAN2L, LMBRD1, LMNB1, LMX1B, LONP1, LONRF1, LONRF3, LOXL2, LOXL3, LPAR2, LPCAT1, LPCAT2, LPGAT1, LPIN1, LPIN2, LPIN3, LRRC14, LRRC45, LRRC4B, LRRC75A, LSG1, LTB4R, LTBP3, LUC7L, LYSMD2, LYST, LZIC, LZTS2, MACIR, MAFK, MAGI3, MAML2, MAMLD1, MAN2C1, MANF, MAOB, MAP1LC3B, MAP2, MAP2K3, MAP3K10, MAP3K5, MAP7, MAPK14, MAPK8IP3, MAPRE1, MAPRE2, MARK1, MARS1, MARVELD1, MARVELD2, MAST2, MATCAP1, MB, MBD1, MBNL1, MBOAT2, MBOAT7, MBP, MC1R, MCAM, MCC, MCIDAS, MCTP1, MDGA1, MDGA2, MDH1, MDM2, MED10, MEF2D, MEGF6, MEGF9, MEMO1, MET, METRN, METTL27, MFSD1, MFSD11, MICA, MICAL1, MICAL2, MICALL2, MICU1, MID1, MIDEAS, MIDN, MIER2, MIMS2, MINDY3, MISP3, MLEC, MLKL, MME, MMP2, MNMIP1, MOB3B, MORF4L1, MPG, MPP1, MPZL1, MR1, MRAS, MREG, MRGPRX4, MRPL13, MRPL21, MRPL40, MRPL52, MRPL53, MRPL57, MRPS6, MRTO4, MSANTD3, MSMO1, MSRB2, MSRB3, MSS51, MST1, MT1E, MTA1, MTCL1, MTFP1, MTG1, MTHFD2, MTMR10, MTURN, MUTYH, MVK, MXRA8, MYEOV, MYH14, MYO15B, MYO1B, MYO1E, MYO5A, MYOF, MZF1, MZT2A, N4BP3, NABP1, NAPEPLD, NAT16, NBAS, NBEAL2, NCAM2, NCAPD2, NCEH1, NCOA2, NCOA5, NCOR2, NDEL1, NDRG1, NDUFA13, NDUFC2, NECTIN3, NEGR1, NEK9, NEMP1, NEO1, NFATC2, NFIA, NFIC, NFKB1, NFKB2, NFKBID, NFKBIZ, NHLRC1, NIBAN1, NIBAN2, NID1, NIPAL2, NIPAL3, NIPSNAP1, NKX3-1, NKX6-1, NLGN1, NLN, NMRK2, NNT, NOG, NOL3, NOL4L, NOL8, NOM1, NOP53, NOS1AP, NOXA1, NPDC1, NPTX2, NQO1, NR1D2, NR1H3, NR2F1, NR3C1, NR4A2, NRP1, NRROS, NSDHL, NT5E, NTN4, NTSR1, NUDT12, NUDT3, NUDT4, NUDT8, NUP133, NUP160, NUP93, NUTF2, NXPH4, NXT2, OAF, OARD1, OLFML3, OPTN, OSBP2, OSBPL1A, OSBPL7, OVGP1, OXA1L, P2RX7, P3H2, PABIR3, PABPC1L, PACSIN2, PADI3, PAEP, PAIP1, PAIP2B, PALLD, PALM2AKAP2, PAM, PANX1, PAPLN, PAQR6, PAQR8, PARD3, PARD6G, PARL, PARN, PARP1, PARVA, PASK, PBLD, PBRM1, PCED1A, PCK2, PCOLCE, PCSK7, PCSK9, PCYOX1, PDE11A, PDE2A, PDGFC, PDGFRB, PDIA3, PDLIM3, PDLIM5, PDLIM7, PDXDC1, PEG10, PELI2, PELP1, PER3, PEX19, PEX2, PFDN2, PFKFB3, PFKFB4, PGAP1, PGBD1, PGPEP1, PGRMC2, PHAX, PHC2, PHF20, PHF21B, PHKB, PHLDA1, PHLDA2, PHLDB2, PHTF1, PHTF2, PHYKPL, PIAS3, PICK1, PIGB, PIGF, PIGH, PIGK, PIGN, PIK3C2B, PIK3R3, PIKFYVE, PIM2, PIM3, PIP4K2A, PIP5K1B, PISD, PITRM1, PKD2, PKMYT1, PLA2G6, PLAGL1, PLAUR, PLCE1, PLEKHF2, PLEKHG4, PLK2, PLK3, PLPP3, PLS3, PLSCR1, PLXNA1, PLXNA2, PLXNB3, PLXND1, PMAIP1, PMEPA1, PMP2, PMP22, PNISR, PNKP, PNLIPRP3, PNMA2, PNP, PNPLA3, POC1B, POLD4, POLI, POLR2C, POLR3E, POLR3K, POP1, PORCN, POU2F2, PPARD, PPARGC1B, PPFIBP2, PPIF, PPL, PPM1H, PPM1K, PPM1M, PPP1CC, PPP1R12B, PPP1R13L, PPP1R15A, PPP1R16A, PPP1R18, PPP1R21, PPP1R35, PPP3CA, PPP4R1, PRDM10, PRDM15, PRDM8, PRIM2, PRKACB, PRKAR2A, PRKCE, PRMT2IP, PROSER3, PRR11, PRR13, PRR7, PRRX1, PRSS23, PRSS53, PRUNE2, PRXL2A, PSEN1, PSMB1, PSMC3IP, PSMG3, PSRC1, PSTK, PSTPIP2, PTDSS1, PTEN, PTGES, PTGR3, PTHLH, PTMA, PTPA, PTPN1, PTPN18, PTPN21, PTPN9, PTPRE, PTPRJ, PTTG1IP, PVR, PWP1, PXDC1, PXK, PXN, PXYLP1, PYCR1, PYGL, QKI, QNG1, QRICH2, QTRT2, R3HCC1L, RAB27B, RAB2A, RAB31, RAB32, RAB36, RAB38, RAB3D, RAB5B, RAC2, RACGAP1, RAG1, RAI14, RALBP1, RALGDS, RALGPS2, RAP2A, RAPGEF2, RAPGEFL1, RASGRF1, RASGRF2, RASGRP3, RASSF3, RASSF7, RBBP4, RBCK1, RBL2, RBM12, RBM33, RBM47, RBMS2, RBMS3, RCAN2, RCOR2, RDH10, RDH11, RDH5, REC8, RECK, RECQL4, RELB, RELT, REPS2, RETREG3, RETSAT, REV3L, REX1BD, RFC2, RFLNB, RFX2, RGL2, RGS10, RGS6, RHBDF1, RHBDF2, RHOBTB3, RHOC, RHPN1, RIMS4, RIN1, RIT1, RLBP1, RNF11, RNF125, RNF130, RNF144A, RNF150, RNF157, RNF166, RNF43, ROBO3, ROCK2, ROR1, RPA3, RPIA, RPS29, RPSA, RRAGC, RRAGD, RRM2B, RSRP1, RTCB, RTKN2, RUNX2, RUSC2, S100A1, S100A13, S100A16, S100A6, S100B, S1PR3, SACK1D, SAE1, SAMD10, SAMM50, SAMTOR, SAP30L, SARDH, SARS1, SART3, SASH1, SAT1, SAXO4, SC5D, SCARB2, SCD, SCG5, SCNM1, SCPEP1, SDC2, SDCBP, SDHC, SDHD, SEC22C, SEC24D, SEC61G, SEL1L, SELENOH, SELENOK, SEMA3C, SEMA3D, SEMA4C, SEMA6B, SEMA6D, SEMA7A, SEPTIN2, SEPTIN3, SEPTIN4, SEPTIN9, SERGEF, SERINC1, SERINC2, SERINC3, SERPINB1, SERPINB8, SERPINB9, SERPINE1, SERPINF1, SERTAD1, SERTAD2, SESN1, SESN3, SETDB2, SFI1, SFPQ, SFSWAP, SGCE, SGO2, SGPL1, SGSM2, SGTB, SH2B3, SH3BGRL3, SH3BP2, SH3BP4, SH3BP5, SH3GLB2, SH3KBP1, SH3RF3, SH3TC1, SHC1, SHMT2, SHOX2, SHROOM1, SIK1, SIRAL1, SIRAL2, SIRT1, SIRT7, SIX5, SKIC8, SKIL, SLC11A2, SLC12A6, SLC16A2, SLC16A4, SLC16A8, SLC1A4, SLC20A1, SLC20A2, SLC25A13, SLC25A19, SLC25A24, SLC25A29, SLC25A37, SLC26A1, SLC26A11, SLC26A2, SLC27A3, SLC2A1, SLC2A3, SLC30A4, SLC30A6, SLC35D2, SLC35G1, SLC36A4, SLC37A3, SLC39A4, SLC39A6, SLC44A1, SLC46A3, SLC49A4, SLC6A6, SLC71A2, SLC7A2, SLC7A6, SLC8A1, SLC9A5, SLCO4A1, SLFN5, SLITRK6, SMAGP, SMARCA1, SMG9, SMPD3, SMS, SMU1, SNAI2, SNAP29, SNCG, SNED1, SNIP1, SNRNP25, SNRNP70, SNX11, SNX17, SNX25, SNX30, SNX7, SNX9, SOAT1, SOCS3, SOCS6, SORBS1, SORT1, SOX13, SOX6, SOX8, SOX9, SP2, SPAG9, SPATA13, SPATA17, SPATA2, SPDL1, SPG21, SPHK1, SPOCD1, SPP1, SPRED2, SPRED3, SPRR2D, SPRY1, SPRY4, SQLE, SREBF2, SRRM2, SSBP2, SSC5D, SSH2, ST6GAL1, ST6GALNAC2, ST6GALNAC4, ST8SIA5, STAC2, STAG1, STARD13, STARD4, STARD5, STARD7, STAT3, STAU2, STC1, STK32B, STK38, STK38L, STK40, STMN1, STON1, STX1A, STX6, STXBP4, SUGCT, SULT2A1, SUMF1, SWAP70, SYDE2, SYNGAP1, SYNGR3, SYNJ2, SYNJ2BP, SYNM, SYNPO, SYPL1, SYT1, TAB3, TACC2, TAF1C, TAFA5, TANK, TAP2, TAPT1, TBC1D1, TBC1D19, TBC1D2, TBC1D22A, TBC1D4, TBC1D5, TBC1D8, TBX1, TBX19, TBX3, TC2N, TCF19, TCFL5, TCTN1, TDRD7, TDRD9, TEC, TEDC2, TENM3, TENT5A, TEP1, TERT, TESMIN, TFDP2, TFE3, TFPI2, TGFA, TGFBR1, TGFBR3, TGS1, THBD, THEM4, THEMIS2, TIAM2, TICAM1, TIE1, TIGAR, TIGD2, TIMM10B, TIMMDC1, TIMP1, TIMP2, TIMP3, TIPARP, TJP1, TJP2, TK2, TM4SF1, TM7SF3, TMBIM6, TMCO6, TMEM106C, TMEM117, TMEM123, TMEM126A, TMEM138, TMEM14A, TMEM158, TMEM167B, TMEM181, TMEM220, TMEM230, TMEM237, TMEM243, TMEM245, TMEM258, TMEM259, TMEM268, TMEM41B, TMEM50B, TMEM59, TMEM60, TMEM87A, TMEM97, TMOD2, TMSB15B, TMT1B, TMTC1, TMTC2, TMUB1, TNC, TNFAIP3, TNFRSF12A, TNFRSF1B, TNFSF10, TNK2, TNPO1, TNRC18, TNS2, TOMM5, TOMM7, TOP2A, TOP2B, TOP3B, TP53INP1, TP53INP2, TPD52L1, TPM2, TPPP, TPX2, TRABD2A, TRAF1, TRAK2, TRANK1, TREM2, TRIB2, TRIB3, TRIM16, TRIM2, TRIM22, TRIM32, TRIM4, TRIM41, TRIM47, TRIM56, TRIM59, TRIM62, TRIM8, TRIM9, TRNAU1AP, TRPM2, TRPM4, TRPM7, TSC22D1, TSHZ1, TSPYL1, TTC3, TTLL4, TTN, TTPAL, TUBA1A, TUBA1C, TUBG2, TUBGCP6, TULP3, TWSG1, TXLNB, TXNDC16, TXNRD1, TXNRD3, TYK2, TYR, TYW2, UBAP1L, UBE2M, UBE2N, UBE2Q2, UBE3B, UBFD1, UBL3, UBL5, UBR5, UBTD1, UBXN2A, UCN2, UGP2, UGT2B7, ULK3, UNC13B, UNC5A, UNG, UNK, UPP1, UPRT, UQCC3, UQCRQ, USP32, USP33, USP36, USP43, USP53, UST, UVSSA, VAC14, VAMP1, VASH1, VASP, VAV2, VCL, VCP, VCPIP1, VDR, VEGFA, VGF, VLDLR, VMP1, VOPP1, VPS35, VPS41, VSIR, VSTM2B, WARS1, WASHC2C, WASHC4, WASHC5, WASL, WDR13, WDR27, WDR47, WDR48, WDR62, WDR90, WHRN, WIPF1, WLS, WNK2, WRAP73, WSB2, XRCC3, XYLT1, YARS1, YBX3, YJEFN3, YJU2B, YPEL4, YPEL5, YWHAQ, YWHAZ, ZBTB44, ZBTB46, ZBTB7A, ZC3H7A, ZDHHC11, ZDHHC2, ZDHHC4, ZFAND3, ZFHX2, ZFP36, ZFP36L1, ZFYVE26, ZHX3, ZKSCAN5, ZMAT3, ZMIZ1, ZMIZ2, ZMYND15, ZMYND19, ZNF106, ZNF180, ZNF214, ZNF219, ZNF276, ZNF280A, ZNF286A, ZNF3, ZNF347, ZNF365, ZNF385D, ZNF397, ZNF428, ZNF444, ZNF480, ZNF516, ZNF528, ZNF559, ZNF579, ZNF607, ZNF608, ZNF620, ZNF641, ZNF652, ZNF692, ZNF703, ZNF766, ZNF786, ZNF808, ZNF865, ZNFX1, ZSCAN16, ZSWIM5, ZYG11B, ZYX, ZZZ3

Column: 12964_2021_801_MOESM7_ESM.xlsx-DEG_WM3438_PLX_vs_DMSO_24_h-Unnamed_2
Genes (552): AADAT, AARS1, ABCA1, ABHD17C, ABHD2, ABLIM3, ACAT2, ACLY, ACSL1, ACSS1, ADAM19, ADGRA2, ADM2, AKAP12, AKAP13, ALDH1B1, ALDOC, ALPK2, AMOTL1, AMOTL2, ANKMY1, ANKRD27, ANTXR1, ANTXR2, ANXA1, ANXA6, APCDD1, APOBEC3C, APOBEC3F, APOBEC3G, APOL6, APOLD1, ARHGEF2, ARHGEF6, ARL6IP6, ASB9, ASNS, ATF4, ATP23, ATP6V1C2, ATP7A, ATXN1, ATXN7L1, B4GALT5, BABAM2, BACH2, BCAN, BCAR3, BCL2A1, BCL2L1, BCL2L11, BDKRB2, BDNF, BHLHE40, BIK, BIRC3, BMAL1, BMAL2, BMF, BTG2, C1QL4, C1QTNF1, C1orf122, C2CD2, C3orf85, CACNA1E, CACNG4, CALCOCO1, CAND2, CAPN2, CARF, CASS4, CATSPER2, CATSPERB, CBX2, CCDC80, CCDC92, CCPG1, CCT6B, CD58, CDC25C, CDC42EP1, CDCP1, CEBPD, CEBPG, CEP15, CEP85, CERK, CFAP157, CFAP69, CHAC1, CHGB, CHI3L1, CHST15, CHST3, CIAO1, CINP, CLCN3, CLIC1, CLSTN3, CNIH3, COL4A5, COL5A3, COLEC12, CORO2A, CORO2B, CPA4, CPE, CREB3L2, CREB5, CRYBG1, CRYL1, CSAD, CSF2RA, CSRP1, CSTB, CTC1, CTNS, CTSL, CTSZ, CXCL8, CYB561A3, CYP1B1, CYP2R1, CYP2U1, CYP39A1, CYP7B1, DACT1, DCBLD2, DCLK1, DCTD, DDX39B, DEPTOR, DHCR24, DHCR7, DIPK1C, DLL3, DLX1, DLX4, DLX5, DMTN, DNAH5, DNAJC27, DNTTIP1, DOCK11, DOCK5, DPYD, DPYSL2, DSP, DSTYK, DUSP1, DUSP4, DUSP5, DUSP6, DYNC1H1, DYNC1I1, EDEM1, EDNRB, EGLN3, EGR3, EIF3C, EIF4A3, ELFN2, ELMO2, EMID1, ENO2, ENOX1, EPB41L1, EPRS1, ERG28, ERGIC1, ERN1, ETHE1, ETS1, ETS2, EVA1A, EXOG, EXOSC8, F2R, FADS1, FAM107B, FAM221A, FAM43A, FAM78A, FAT4, FBXL12, FCER1G, FCRLB, FDFT1, FDPS, FGF13, FHDC1, FHOD3, FIGNL1, FRG2, FSTL1, GARS1, GAS6, GEM, GLRX, GOLGA8A, GOLGA8B, GPAT4, GTPBP2, GUCY1B1, GZF1, HADHA, HAVCR2, HCN3, HERPUD1, HEY1, HIF1A, HIPK2, HJURP, HK2, HLA-DQA1, HLX, HMGA2, HMGCR, HMGCS1, HOXB9, HPS1, HSD17B7, HSPA12A, HSPA2, HTR7, ID2, IDH1, IDI1, IER5, IFT81, IGFBP3, IL11, IL17D, IL6R, IL7R, INHBA, INMT, INSIG1, INSR, IRS2, ITGA1, ITGA10, ITGA2, ITGA5, ITGA7, ITGA9, ITGAX, ITPRIP, JADE1, JUND, KALRN, KANK2, KCNK3, KCNN4, KIAA0040, KIF26A, KIRREL1, KLF10, KLF11, KLF4, KLHL21, KLHL26, KLK6, KMT2E, KRT79, LAPTM5, LGALS3, LGALS8, LGI3, LIF, LONRF3, LPCAT2, LPGAT1, LPIN1, LRRC3, LSG1, MAML2, MAOB, MAP1B, MAP2, MAP3K5, MARCKSL1, MARS1, MB, MCC, MCL1, MCTP1, MDGA1, MFAP3, MILR1, MLKL, MMAB, MME, MMP1, MMP2, MOB3B, MRAS, MRGPRX4, MRPS6, MSMO1, MSRB2, MT1E, MTHFD2, MVD, MVK, MYH11, MYH14, MYL9, MYO7B, NABP1, NAT16, NCKAP5, NDRG1, NFATC1, NFATC2, NFIA, NFKBIZ, NHERF2, NIBAN1, NID1, NOG, NOM1, NPC1, NPHP1, NPIPB3, NQO1, NRP1, NSDHL, NT5DC3, NT5E, NTN4, NUDT10, NUDT4B, ODC1, OLFML3, OSBPL6, PAEP, PDE2A, PDE4D, PDE8A, PDGFRB, PEBP1, PEG10, PER3, PGPEP1, PHACTR2, PHLDA1, PHLDB2, PIERCE2, PIK3R3, PIM2, PLAUR, PLEKHA4, PLEKHH2, PLPP3, PLS1, PLXNA2, PMEPA1, PMP2, PNMA2, PNP, PNPLA3, POC1B, PODXL, POU2F2, PPFIBP1, PPIB, PPIF, PPP1R12B, PPP1R13L, PPP1R14C, PPP1R9A, PRDM10, PRKCB, PRLR, PRNP, PRR5, PRSS23, PRUNE2, PSAT1, PTPN18, PTPN3, PTPRE, PTTG1IP, PXYLP1, PYCARD, PYGL, QPRT, RAB27B, RAB32, RAET1E, RANBP2, RASGRF1, RCN1, RDH10, RGS10, RHOB, RLBP1, RNF157, RNF180, RNF182, RSPH3, RUNX2, S100A13, S100A16, S100A2, S100A6, S100B, SARS1, SATB1, SC5D, SCD, SCG2, SDC2, SEC24D, SEMA3A, SEMA3D, SERPINB7, SERPINB8, SERPINE1, SERPINF1, SERTAD2, SFRP1, SGK1, SH2B3, SH3BGRL3, SH3BP4, SH3KBP1, SH3RF1, SH3TC2, SHC1, SHROOM2, SIRAL2, SLC12A6, SLC1A4, SLC20A1, SLC22A4, SLC25A23, SLC2A3, SLC2A8, SLC39A11, SLC44A1, SLC45A4, SLC4A8, SLC6A6, SLC9A7, SLCO3A1, SLITRK6, SMAD6, SMAGP, SNAI2, SORD, SOX4, SP6, SPATA12, SPATA13, SPOCD1, SPP1, SPRED2, SPRY1, SPRY4, SQLE, SREBF2, SSBP3, ST6GALNAC2, STAMBPL1, STARD4, STARD5, STC1, STK17B, STK32B, STON1, SYDE1, SYNJ2, SYNPO, SYT1, TACC2, TBC1D19, TBX1, TBX3, TC2N, TCFL5, TDRD9, TDRKH, TEC, TENM4, TFAP2A, TFPI2, TGFA, THBD, THRB, TJP2, TK2, TLE1, TM4SF1, TMC7, TMCC2, TMEM158, TMEM203, TMEM86A, TMEM87B, TMEM97, TMOD1, TMT1B, TNFAIP3, TNFRSF10B, TNFSF10, TOP1, TOP6BL, TP53INP1, TPCN2, TPD52L1, TRABD2A, TRAF1, TRIB1, TRIB3, TRIM2, TSC22D1, TSHZ1, TTC13, TUBA1A, TUBE1, TUSC1, UBAP1L, UBE2C, UGT2B7, UPP1, UPRT, USP4, USP44, USP53, UST, VASN, VEGFA, VIM, WARS1, WIPF1, WNK2, WSB2, WWTR1, XBP1, XPOT, XYLT1, YARS1, ZDHHC11, ZFYVE21, ZHX3, ZNF365, ZNF385D, ZNF485, ZNF620
